Paper: PMC7436261
Gene lists read by software from the paper's tables and supplementary files (Rummagene). Names were converted to human gene symbols, whatever the organism studied; row order is not kept.

Column: molecules-25-03329.nxml--Gene
Genes (5): GAPDH, FNDC5, LIPE, LPL, UCP1
